Gene lists read by software from the paper's tables and supplementary files (Rummagene). Names were converted to human gene symbols, whatever the organism studied; row order is not kept.

Genes (760): CD34, CD2, CCL16, ATM, GZMM, HLA-DRA, PIK3CG, CFB, SBNO2, SPACA3, SPO11, MAGEC1, CXCL12, LAMP3, CTAGE1, IL4, CSF2RB, PRKCE, SSX4, COG7, TNFSF14, CD74, FCGR2B, NUP107, CD47, CD44, NFKB1, NFATC2, FOXJ1, JAK3, CMA1, IL3RA, GATA3, ABCB1, CASP8, LTK, FEZ1, CD38, IFITM1, MR1, TRAF6, TICAM2, TNFSF11, ITGAX, CD207, TXK, MBL2, LILRA1, TTK, KLRF1, IFNA2, IRF1, CEACAM6, G6PD, TANK, CLEC5A, S100B, TREM2, IFNA1, C8G, CDH5, GPATCH3, LILRB3, CD276, CXCL3, PRAME, ICAM2, PIN1, ICAM3, NFATC3, ITGA1, CXCL16, CCL3L1, RORA, IL3, CSF3R, LBP, CD8A, CXCL14, CD59, AICDA, IL17F, MAPK3, MAPK14, IL12RB1, CD6, ROPN1, C3, RELA, IL33R, NRP1, CSF1, LTF, IL1R2, PTGS2, BTLA, SPN, C1QB, CD22, AMMECR1L, HLA-C, CASP1, IRAK1, IRF4, HDAC3, NFKBIA, CTAG1B, CCL5, IL11RA, RUNX1, CD14, HLA-DMB, ITCH, ABCF1, CASP10, BCL2, MFGE8, CEACAM8, IL18R1, JAK2, GUSB, TNFSF18, TFRC, DDX43, HLA-DQB1, APOE, CD40LG, PDCD1LG2, PECAM1, SPANXB1, CHUK, CMKLR1, CD84, TFE3, SYK, DHX16, MAPK8, CD46, RAG1, ITGAL, MAP3K7, TNFRSF11A, SERPING1, CXCR1, RPS6, SMAD3, COL3A1, ITGA4, NUBP1, ALAS1, GTF3C1, UBC, TNFSF15, ELK1, CARD11, CCR2, PTGDR2, A2M, TICAM1, HLA-DPA1, IFNA8, IL36R, MASP2, SH2D1A, TNFRSF12A, CD164, ELANE, C3AR1, DOCK9, ITGAM, MAVS, CCL21, PSMB7, CTSW, FCF1, EGR2, LRP1, C8B, CCL8, SELE, NEFL, LAG3, CREB5, ITGB3, TNFRSF11B, ZAP70, MRC1, FAS, IL22RA1, THBS1, XCL2, ERCC3, PRPF38A, ADA, PMCH, TLR9, CFP, CD53, GZMB, CHIT1, IL10RA, MNX1, TNFRSF1A, MCAM, HLA-DMA, THBD, KIR3DL1, BCL10, EWSR1, CD80, KLRB1, TNFSF10, HLA-DQA1, ENG, ITGB1, PDGFRB, CXCL2, LTA, JAM3, TNFSF13B, IL6, LRRN3, CTCFL, ZNF143, CXCL13, EIF2B4, CD9, CCL19, CSF2, GAGE1, TLR3, KLRC2, MEFV, OSM, CNOT4, HLA-E, IL23R, S100A7, SMPD3, NFKB2, CD79B, PSEN1, HAMP, TRAF3, TRIM39, SPINK5, CD33, PSEN2, IL2RG, LILRB2, SH2B2, NFATC1, MST1R, CD244, ITK, NLRP3, IL1RAPL2, C9, IL32, SAP130, IL2, CCR1, CD209, MYD88, TPSAB1, CCL14, MTMR14, C2, BIRC5, F13A1, TNF, TBX21, STAT4, ITGA6, PLA2G1B, MRPS5, STAT2, CD247, CD28, MAGEA4, TGFB2, MEF2C, CCR9, SOCS1, CCL17, ANP32B, CCND3, TLR1, ABL1, IFITM2, FCER1A, MME, INPP5D, FLT3, EBI3, DEFB1, AKT3, CTLA4, CC2D1B, PRF1, LAMP2, PSMD7, IL22, CCRL2, TAB1, HLA-DPB1, NFATC4, TNFRSF14, FPR2, TBP, AMBP, TNFSF4, CD1A, ATG7, ITGB2, ATF1, FADD, CCR4, DPP4, MAP2K1, IL21R, ST6GAL1, EPCAM, CD48, IFI16, NOTCH1, GZMK, FCGR3A, PTPRC, TNFRSF4, NOD1, LY9, GPI, IRF2, ANXA1, BCL2L1, CNOT10, IL13, SELL, CCL4, CD163, SLAMF7, IL16, SLC11A1, LY86, IL18RAP, ENTPD1, CTSS, CXCR4, IL15, PASD1, MICB, CD63, TNFRSF8, CCR5, F2RL1, MPPED1, CD96, FCGR1A, HLA-DRB3, CCL28, RELB, AIRE, KIR3DL2, PLA2G6, IGF1R, FN1, MAGEA3, CD81, HLA-DOB, CD24, BMI1, IL7R, PNMA1, CEBPB, IL4R, USP39, IL21, SPA17, BLK, TYK2, CCR7, TAP2, SPP1, IFNL2, CXCL6, IRF3, HLA-A, TBK1, SEMG1, CXCL1, IGLL1, IL6R, PAX5, ZKSCAN5, ISG20, TMEFF2, FOS, CLU, BTK, NLRC5, LILRA5, OAS3, TREM1, REL, IRF7, CREBBP, ISG15, BST2, CKLF, C6, CXCR5, DDX50, PSMB8, SMAD2, BID, C1R, FYN, PLAUR, COLEC12, LCP1, JAK1, IL7, HPRT1, ITGA2B, NT5E, PPARG, C1QA, CD36, STAT5B, IFNAR1, MAP3K5, CD70, FUT7, CR1, CD7, JAML, LTB, TLR8, ICAM4, POU2AF1, LGALS3, STAT3, IFIH1, PBK, CD68, TAP1, IL2RA, FCER2, MERTK, ARG2, PRM1, CSF3, CCL26, ATG10, C8A, CD180, IKBKB, RIPK2, CTSG, TLR4, TNFSF12, MICA, IFNL1, CCL1, IL19, CR2, RUNX3, MAP2K4, FCGR2A, LILRA4, IL11, CCL27, HMGB1, CLEC4C, IL2RB, IFNG, CLEC6A, IL1B, FUT5, SSX1, TNFRSF9, TUBB, IL1RAP, TP53, HLA-DRB4, NOL7, IFIT1, STAT6, PPIA, CXCL11, C5, S100A8, IL17A, IL13RA1, CXCR2, C4B, MAGEA1, MUC1, TLK2, CD55, TOLLIP, IFNGR1, KLRK1, IL17RB, IL12A, CD160, SYT17, ICOSLG, ATG12, LAIR2, THY1, C1S, SIGIRR, IKBKE, TMUB2, MAGEA12, MAPK11, TCF7, ZC3H14, ZNF346, IKBKG, HLA-B, TNFRSF10B, CLEC4A, MASP1, EOMES, SF3A3, IFNA7, RORC, CCL7, TNFRSF18, SDHA, TLR7, DMBT1, IFNB1, CRP, CXCR3, IL1RN, IL34, IFNAR2, ITGA5, CCL20, CD40, ILF3, KLRD1, CD99, S100A12, CD79A, EP300, LYN, CD86, USP9Y, CLEC7A, IRAK4, GZMA, CCL24, CXCR6, ICAM1, LCN2, IGF2R, LCK, IL17B, MAPK1, IL23A, KLRG1, CCL11, CD5, TLR2, MAPKAPK2, TGFB1, HAVCR2, APP, SAA1, CCL13, CXCL10, TRAF2, PRKCD, TXNIP, PDGFC, F12, CASP3, IFIT2, CD58, YTHDF2, IDO1, TIRAP, IRF8, IL27, SLAMF1, IL18, IL15RA, MAGEC2, POU2F2, CD1B, TNFSF8, TLR6, KIR3DL3, TNFRSF10C, ADGRE5, VEGFC, CFI, SYCP1, TIGIT, CX3CL1, SH2D1B, CDK1, CYFIP2, GZMH, IL26, ICOS, CCL2, CD4, HCK, IRGM, CXCL9, TPTE, KIT, IRAK2, MAF, CX3CR1, IL6ST, SELPLG, KLRC1, CCR6, IFI35, REPS1, PVR, CD1D, CD27, BAX, C1QBP, DUSP4, CD8B, CFD, IL17RA, CXCL5, RRAD, CD1E, CREB1, EGR1, LIF, CAMP, TFEB, CD200, TLR5, MARCO, CCL25, LY96, TAL1, PSMB10, CD3E, PDCD1, FLT3LG, CYLD, CD37, IFI27, NOS2, ATG5, TNFRSF1B, MAP2K2, VEGFA, DUSP6, ITGB4, BST1, IL24, RIGI, MS4A1, XCR1, LAMP1, HRAS, CD83, TLR10, FOXP3, SIGLEC1, MS4A2, ITGAE, BATF, ECSIT, IFNA17, CD274, AXL, PPBP, CDH1, CSF1R, BCL6, IL25, FCER1G, CCL23, BLNK, ETS1, PYCARD, LTBR, ALCAM, CT45A1, MAP4K2, LILRB1, CD3G, IL1A, CTSH, NCF4, MAP3K1, CARD9, NCAM1, MIF, CCL3, CYBB, TNFAIP3, MAGEB2, IL5, ATF2, SERPINB2, PRG2, TNFSF13, PIK3CD, CDKN1A, ATG16L1, HSD11B1, TAPBP, IL1R1, C4BPA, CCR3, NCR1, TNFRSF17, CD19, MX1, IL10, AGK, DNAJC14, CD1C, PSMB9, IL12B, ULBP2, CCL15, GNLY, IL13RA2, CCL18, ARG1, MSR1, TNFRSF13C, HLA-G, ADORA2A, IL9, CEACAM1, POLR2A, IL5RA, CTSL, NOD2, TNFRSF13B, VCAM1, STAT1, CD3D, IL12RB2, PLAU, C7, IL22RA2, CCL22, SLAMF6, EDC3, ITGA2
Column: 432_2024_5831_MOESM2_ESM.xlsx-GSE141016-GSE141016

Genes (282): IFI30, TMEM45A, MAP2K1, NRBF2, HAUS4, PCTP, TM9SF2, GRN, TSPO, SELENOS, PRPS2, SARAF, PEMT, ASAP2, SLPI, CFAP20, CLIP2, ORMDL2, PEPD, CHN1, RPL39L, GJA1, YIPF3, MLST8, REG1A, COG7, RABAC1, SGPP2, NR3C2, ZNRD2, SDHAF2, UQCRFS1, NUDT2, LAMTOR2, IDH2, NAGS, DEXI, UNC119, SOWAHC, MRPL54, DDIT4, MAEL, HMCN1, NDUFAB1, PCBD1, NEK7, MVP, ATP5MC3, TMEM117, SLC44A2, F10, SLC35B1, COPS3, VWF, AQP11, NUDT21, P4HB, MDH1, R3HCC1, ABT1, NAA38, WDR18, NINJ1, MCUB, DHRS7B, LAMB3, GET3, ANXA3, GBA2, MMGT1, SFTPD, TLR2, CCNDBP1, SLC25A5, BEX5, WDR83OS, TMEM100, ALDOC, CD55, COQ4, ZNF703, CPE, NAPA, WDR54, MFSD2B, BCKDK, TGFBR3, BST2, MRPS34, RRAS, COMMD4, TMEM250, SUSD1, ZDHHC12, HLA-B, SPARC, ECI1, BAHD1, MRPL15, PCNA, ANKRD39, LIG1, COX8A, ECSIT, SNRNP25, DDT, COL6A3, MIEN1, GRHPR, MIF, ORAI1, MRPL21, CD81, SYPL1, BOLA3, EID1, MIPEP, GNAI2, ST3GAL1, SIVA1, NCK2, CHMP2A, ALDOA, TRAM1L1, SPARCL1, TCEAL9, MCOLN1, ADAT1, TAF7, GAL3ST1, EEF2, MRPL34, SLC34A2, AEN, C1QBP, TUSC1, MDH2, RBM23, PRPF8, TCEAL8, GPX4, NDUFA13, VKORC1, SUCLA2, SLC25A11, PXMP2, CTNNAL1, TMEM141, FNDC4, MECR, PLGRKT, MAGEH1, HBB, ADGRG2, TP53I3, NDN, DPYSL2, PLEK2, RFC2, ESYT1, SGCE, CRYL1, PRPSAP2, PRMT5, ETFA, IL13RA2, MRPS2, ISCA2, VAMP7, SLC35A5, DNLZ, NDUFB10, NUDT19, DHPS, NLRP11, POLR2J, ISOC2, ITM2C, ZMAT5, RRAGA, TM2D2, RAB9A, MTLN, COQ6, LUM, IL1R2, FKBP2, WASHC3, KCTD9, GPR160, CHMP5, MICOS13, DCXR, RNASEK, ZNF595, GCHFR, SUPT4H1, AGPAT1, NDUFA8, C1D, TUBB3, MCRIP2, EXOC8, VPS28, CYC1, ARMCX5, NAP1L2, GSKIP, ESAM, CCM2, TEX2, EMC4, MRPL24, ANXA9, PIN1, FH, FLII, UBAC2, PHB1, NDUFB11, SHISA4, ENPP5, ARPC1B, CLPP, DISP1, ARL4A, SPNS1, COL9A3, C8G, ISCA1, HCAR3, GCNT3, BACE2, ATP10D, ITPKA, EIF3G, TMEM120A, PCDHB2, NDUFAF3, CDH12, ERLN, CAV1, UMAD1, SSNA1, TRAPPC5, CYBRD1, GNB2, COPE, CDR2L, GPR137B, POMP, EIF4H, REXO5, APOO, BTBD1, UBAP1, AKR7A2, STUB1, SH3BGRL3, SQOR, MIF4GD, ICAM2, TMEM203, CIAO2B, TMEM208, TMEM160, MYZAP, GREM2, HSD17B10, ZNF32, DHRS11, SDF2L1, EGFL6, GXYLT2, PRADC1, ACVR1, TKTL1, FBXL15, PSMB8, PLP2, DGCR6, NDUFS3
Column: 432_2024_5831_MOESM4_ESM.xlsx-jVenn_1-name_1

Genes (14): TNF, CCL13, CCL18, LTF, CXCL3, LAMP3, IRF4, TPSAB1, PLAU, DMBT1, FOS, CHIT1, MARCO, MUC1
Column: 432_2024_5831_MOESM4_ESM.xlsx-jVenn_1-name_2

Genes (177): KIFAP3, PSMC3, ZNF367, NRBP1, SNX17, PGK1, UXT, EPDR1, RPS5, ANXA5, ANP32E, LGALS1, PHF19, ATP6V1F, DDOST, EGLN3, UBL7, ERP29, PSMD3, CMC1, SNX7, BRI3BP, TMEM98, GSDME, EIF3D, FKBP9, YIPF5, HIKESHI, CHCHD2, PRDX4, FAM220A, BNIP3L, TP53RK, ATP6AP1, SDF2, UBAC1, LSM7, ENDOG, POLR2E, MMP1, PRAF2, LOX, OAZ1, NEU1, PRDX5, NUDT1, CKS1B, TUBG1, RNASEH2A, TMEM147, CLIC1, POLE4, TMX2, SNRPB, UBE2E3, UFC1, PPM1G, HSPA8, BSG, CTSV, HSPA4L, TMBIM1, CUEDC2, DAP, LAMTOR1, CLN3, DYNLL1, ILF2, SELENON, TACC3, ATP1A1, PRCC, SWI5, MAP1LC3B, CKS2, HSPA13, ADGRE5, CCDC167, DUSP23, CDK5, PRC1, PPIL1, COPZ1, CSTF2T, PREB, STOML2, S100A9, ITGA2, SLC25A6, PSMG1, WIPI1, GAPDH, SCAMP3, GON7, MCM7, DPM2, PYCR2, NHSL3, CHCHD1, TMEM243, SERPINE1, RFWD3, PSMD11, SEC61G, ARPC1A, POLE2, TNFRSF12A, BCL7C, SSR2, POGLUT2, VPS25, UCK2, GYG1, LYSET, UBE2T, MCM2, EIF4A3, TAGLN2, SNRPC, PIGS, ZNF792, CDC26, NABP2, METTL18, SELENOF, AP2M1, CBX1, SHCBP1, IGBP1, STK39, CHMP2B, TMEM109, TMEM126A, RBM3, PRKAG1, PSMD8, CTSE, LSM2, RTL8A, ALYREF, SF3B5, RNASE2, SHKBP1, MMP7, RACGAP1, POLE3, NCR3LG1, RPA3, COPRS, UBE2S, CHAC2, KIF4A, CENPM, COMMD8, ATG101, PPP1CA, LSM4, SERPINI1, CDKN3, PAFAH1B3, FIBP, SEC61A1, SPAG4, PBK, PIGU, RCN2, AP2S1, NAXE, CDK4, SLC22A15, EFNA4, IMPA2, RPL10L, UBE2M, GPKOW, ITGA5, DCTN3
Column: 432_2024_5831_MOESM4_ESM.xlsx-jVenn_1-name_1_List_3

Genes (5): SLC11A1, SPP1, COLEC12, LGALS3, LIF
Column: 432_2024_5831_MOESM4_ESM.xlsx-jVenn_1-name_2_List_3

Paper: PMC11196310
